Gene lists read by software from the paper's tables and supplementary files (Rummagene). Names were converted to human gene symbols, whatever the organism studied; row order is not kept.

Genes (16): AHSA1, AIFM1, CSNK2A1, CSNK2A2, CSNK2B, EEF1A2, HDGFL3, HSPA1L, SNRNP200, TECR, TIMM50, TUBA3E, TUBA8, UBR4, UBR5, XPOT
Column: gkv1244.nxml--Hugo_ID
Caption: the tandem affinity purification (TAP) technique followed by mass spectrometry (MS) analysis, we identified **1**  DPF3a and DPF3b specific interaction partners in cytoplasmCSNK2A1CSNK2A2CSNK2BASCC3L1UBR4UBR5HDGFRP3HSPA1LAIFM1IGKCGPSN2TUBA8XPOTTUBA3EEEF1A2TIMM50AHSA1

Paper: PMC4824069
